Paper: PMC10126311 (part 1 of 2)
Source: Rummagene, which extracts columns of genes from supplementary tables. Genes are given as human symbols even where the study used another organism, and not in the table's order.

Column: CTM2-13-e1234-s005.xlsx-Table_S4-Unnamed_7
Caption: Supporting Information  Click here for additional data file
Genes (1028): RPL27A, MIB1, TAGLN2, ABCE1, UQCRQ, RPL7, SEPTIN11, TWSG1, RPL21, EMX2, BTG3, SORBS3, MT-ND3, PDLIM5, CERCAM, FERMT2, ATP5ME, UQCRH, TMEM106B, HSPA1B, SFPQ, ARL2BP, MARCKS, RORA, CTSF, ACTR2, FILIP1L, NFIB, GAPDH, CCN5, LTBP3, MCL1, RGS2, GPX4, HIF1A, SH3BGRL, NOP56, BNIP3L, SUMO2, LOXL2, TUFM, JUND, VKORC1, PLIN2, SMIM14, ACTA2, ANXA5, KLF9, LASP1, TBX3, CCNY, RPL6, SMARCA2, TUBB4B, SRPRB, JAZF1, CCND2, ACTG2, METRNL, LEPROT, IFI27, EFCAB14, ZEB2, TIMM17A, MT-CO3, PRSS23, MRPS18C, LDHA, RDH10, KRTCAP2, TPM2, PRDX5, DUT, CHSY1, LUM, LTBP1, PDLIM4, BAD, PRDX6, PDLIM7, HSP90B1, ATP5F1E, MORF4L1, OLFML3, GGT5, SLC39A13, COL6A1, CALM1, RPS27L, IFIT3, DAZAP2, ACTN1, ALDH1A1, MT-ND4L, CDK2AP1, YWHAH, HSPA9, PPA1, PRDX4, CEBPZ, SEC22B, ZCCHC24, C6orf62, SLC39A14, LOX, PTGIS, MT-ND4, C12orf75, GRAMD2B, PLPP1, TKT, GYPC, SERF2, SRSF3, UFM1, ANO6, CDK2AP2, CRISPLD2, NUCLEOLIN, MYH9, CORO1C, VMP1, PEMT, IGFBP4, LAMC1, MT-CYB, UTRN, BLVRB, RPL28, CHMP3, CDH13, ZNF593, DDX27, CTSC, RPS12, CFD, ATP5MC1, UQCC2, AHNAK, DEGS1, CCDC6, SRSF7, DAP, HLA-E, IFITM1, S100A4, RCN3, TMED3, RPS23, CAMLG, YBX3, RARRES2, ZNF106, AIDA, DYNLL1, ZFAND5, PSMB3, RPS17, RPS9, TMOD3, MXD4, CTTN, GASK1B, VCP, NFKBIA, CCT3, MT2A, B2M, RYBP, LITAF, DHX9, DDX21, EPB41L2, F2R, MRPL12, KDELR2, FOXO1, KRT10, DES, CTNND1, PLD3, TUG1, POLR2L, SSR3, KANK2, SLC38A2, MRPL21, NDUFB9, EFEMP1, PRELID1, SPARC, PFDN2, SELENOS, SELENOW, XRCC5, JUNB, RPS6, HSPA5, PSME2, RARRES1, SERINC1, STMP1, FN1, FKBP11, PCNP, CHCHD2, SGCB, NHP2, FNDC3B, HSPG2, GLT8D1, SPON2, NANS, TMT1A, HTRA1, CRYAB, JUN, NDUFV3, NSA2, GOLPH3, COL4A2, LTBP2, UPP1, SDF2L1, CTSL, STAT1, PSAP, LRP1, PURA, DNTTIP2, TRIOBP, AOPEP, COL1A1, CALD1, RPS5, CHPF, PPP3CA, GAS1, JAG1, LRRFIP1, GAA, PPP1R12A, EPS8, RAB22A, GPATCH4, MSRB3, SNRPD1, PPP1CB, COL5A2, MT-ATP6, ATP5MF, ESYT2, COLGALT1, TSC22D3, HLA-C, FBLN2, BCAP29, NACA, DKK1, IAH1, PCBP2, XRN2, MIF, CD164, APEX1, CRIM1, RAMP1, NTMT1, BGN, TUBA1B, MAF, SQSTM1, ARHGAP21, RAB23, SERBP1, TMEM208, GAS6, FOXN3, FHL1, KLF6, EID1, UGDH, SSR2, EIF4EBP2, SRGN, PDCD4, PRRX1, RBM8A, SYNPO2, GPX1, SULF1, AXL, ITGAV, ATN1, FBL, NR2F1, PLPP3, CITED2, G0S2, HDGF, BBX, CD151, HLA-A, CCNI, RPS27A, LMNA, SPCS3, GRN, GNG11, NDRG1, ARPC5, TNC, MRPL52, CEBPD, PALM, PCBP1, RUNX1, RPL19, ELK3, COX7C, TEAD1, WAC, NID1, CCN2, PLOD2, EMP1, MYL12A, C1R, S100A13, SH3D19, RBMS3, NR2F2, WASF2, EFEMP2, IGFBP2, RPLP2, DCN, HNRNPA2B1, C1QA, MANF, MYLK, TSHZ2, ANXA1, IGF1, PIK3R1, ANTXR2, GTPBP4, AKT3, EVI5, NNMT, YPEL3, COL16A1, ZBTB20, MITF, EIF4A3, ILK, SGCE, RPL24, UAP1, MBNL2, MAP1A, HCFC1R1, TMEM165, COL1A2, TMED2, COL3A1, LIMS1, COX7A1, TMEM109, EBNA1BP2, MAP3K2, PLAT, ACSL4, MT1E, HM13, SCARB2, CALM2, MAP1B, GJA1, DST, ZC3H15, ARHGAP1, CCT5, SEC24D, SSPN, STOML2, TPM1, ATP2B4, SUMO1, DSTN, SDCBP, ASPN, HSPA8, GOLM2, NME1, CELF2, PHC2, CLIC4, CTSK, SOD1, S100A6, SSC5D, MAT2A, AP3S1, YBX1, RPF2, RERG, RPL34, TCEAL1, SELENOH, PLS3, YWHAQ, SOD3, ATP1B3, CHD9, APCDD1, MT-ND2, SNRPF, RHOB, CD46, SPTSSA, RNASE1, COMT, PCYOX1, SDF4, PPP2R5E, CYB5A, GNG5, PLOD1, WTAP, PLXDC2, FTH1, CYB5R3, METRN, SCP2, PLBD2, PEA15, MPC1, RPL35, MFGE8, PA2G4, HSPA2, MT-ATP8, TXNIP, ANTXR1, LMAN1, PLEC, RND3, IER2, SNRNP70, BORCS7, LGALS3BP, CD99, TMEM123, TMEM14C, GABARAPL2, MGST3, EGFR, PKN1, EIF3J, TSPAN4, NOP10, CYBRD1, LHFPL6, HSPD1, IFITM2, ANXA4, QSOX1, VSIR, TMEM50A, FSTL1, ITM2B, THBS2, CERS6, FHL2, CYBA, MDH2, MRPS5, EEF1D, GLRX, ACTN4, SARAF, ARL6IP1, DAAM1, RPL41, ISLR, ANGPTL2, RDX, KIF5B, RHEB, NUPR1, ETS2, STIP1, SERPINE1, ETF1, CDC42EP3, PUM3, ERO1A, COPZ2, CST3, MT-ND6, LSM7, ATP5PO, SUN2, DDX18, NFIL3, COA4, APRT, GGCT, CYCS, UBE2S, HOXA10, TCF7L2, NFIX, DPYSL3, TAX1BP3, PTGDS, ARL6IP5, REXO2, CTSH, VAT1, SPP1, CASP4, MAP3K20, CRTAP, IGFBP3, H2AJ, CKAP4, SAT1, FAM174C, EMG1, ADAMTS2, HNRNPA1, CCL2, PNRC1, ATRAID, CYSTM1, CD81, CSTB, KMT2E, HSPE1, RAC1, ECM1, CLEC11A, BRI3, RPS29, NOP58, PRMT1, NDUFA3, HMGN3, AHNAK2, RHOBTB3, HOOK3, PKD1, XAF1, CAV1, C1QB, TNRC6A, HSPB6, VEGFB, RTL8C, SF3B5, CTDSP2, RPL35A, PDIA6, RPS25, WWTR1, TIMP3, GLS, COX7A2, PSMA2, ENAH, CD9, LDAF1, CMPK1, TCAF1, EFHD1, MT1X, GPX8, RNF13, TGOLN2, CTSA, PSMB5, ABHD14B, DKK3, PGRMC2, IRS2, TIMM8B, DIXDC1, ATP5MK, ATP5F1B, ANAPC16, CAV2, NSMCE1, SLIT3, RRAS, BEX3, WDR43, TIMP1, FKBP7, CAPZA2, COL5A1, SERINC3, UBE2H, EIF4A2, HSP90AB1, SNRPB2, CHMP5, GLIPR2, MAGED1, GNAI2, CTSZ, MT-ND1, RPS19, C1QBP, SLC44A1, PAM, STAT3, OPTN, FAM3C, IK, CEBPB, CSRP1, PXDC1, GNL3, EHD2, CLMP, KLF2, TTC3, MGP, SNRPD2, EIF2S2, GADD45A, FUS, GUCY1A2, THBS1, RPL8, FAP, GSN, MXRA7, CCDC107, TPP1, SEC61G, CD248, ILF3, RPL12, LMOD1, RPS7, DDX3X, MT-ND5, P4HA1, SAMHD1, ATL3, DHRS7, DLC1, COL18A1, B4GALT1, SRPX, BLOC1S1, BOC, SOCS3, SLC3A2, SDC2, NFIA, SRM, NRP2, SLC25A5, CPQ, CREB3L1, GSTO1, TMEM219, CCDC50, UACA, PRKDC, RPL36, NPC2, ZFHX3, ATF4, CAPN2, TM2D1, TMEM263, ROMO1, TIMP2, PHB1, GUK1, KDELR3, BRD2, FABP5, MFAP4, RPS21, RCN2, TMEM45A, RFNG, GNB1, RPS28, RPL23A, MEDAG, RAD23B, VIM, TSPO, HSPA1A, MYO1C, HEXA, DNAJA1, LAMA2, FOXP1, PAPSS2, GNAQ, LY6E, CDYL, BACE1, COL12A1, SNTB2, TNXB, PHACTR2, ATP6V0B, LRRC32, TNS1, RPLP0, CNN3, KMT2C, MYL12B, ITM2C, NEXN, ARF6, IER3, RPL11, MGST1, YWHAZ, RBFOX2, EPAS1, ZFP36L2, AP2S1, CRIP2, MORF4L2, NTAN1, LAPTM4B, CCDC71L, PODN, IMP4, PJA2, EPS15, TCEAL9, RPS26, LARS1, EBF1, RPL32, EIF2AK2, TAGLN, RPS15, PDLIM2, SNRPG, TNRC6B, ARMCX3, LDHB, THBS3, BMPR2, SMOC2, ARLN, ZRANB2, TMEM59, MEAF6, CAVIN1, NDUFB4, C1S, NDFIP1, WNK1, CRELD2, KCNK6, HLA-DRA, HEXB, SKI, MYL9, BRK1, CAMK2N1, RGCC, RACK1, JTB, SLIRP, TRAPPC1, PKD2, NPM1, GOLIM4, TUBB, PSMD2, THY1, ESD, FKBP9, WSB1, ATP1A1, NPTN, TMEM205, AMOTL2, APOL1, NUCKS1, CD109, TGFB1I1, ADD3, TMEM43, MRGPRF, TENT5A, SEPTIN7, TMEM98, LPP, MATN2, SEC23A, SMS, LAPTM4A, VGLL3, SNRPE, SOD2, FBN1, PLAUR, MFAP5, TUBA1C, EEA1, ITGBL1, FGF7, TCEAL8, NASP, DNAJB1, FSTL3, MAPK1, RPL37, SPTAN1, VAMP5, SSBP1, TLE5, ROCK1, PDPN, RPL39, ACTB, ISCU, PLSCR4, RSL1D1, LAMP1, LAMB2, NBL1, S100A9, CCNDBP1, NFIC, PMP22, EIF3I, POGLUT3, FAM162A, NFE2L1, SYNCRIP, DPYSL2, PLXNB2, MYH10, TGFBR1, IFI6, RAB13, RPS14, FBLN5, PIGT, JDP2, SSB, RNF187, IGFBP7, CFH, SPART, PPP1R14A, COX6B1, FEZ2, AAMDC, DESI2, GPNMB, CFL2, CIRBP, VAMP2, BAG2, CTSD, GEM, UBE2R2, SH3BGRL3, RTN4, PTEN, NAMPT, ATXN1, ADIRF, CDH11, OAT, PPIC, RPS2, MYADM, S100A10, NDUFS5, GNG12, PLAC9, COL6A3, NCKAP1, NEGR1, MXRA8, RPL22L1, TXNDC17, EEF1B2, ID3, ID4, SPIN1, PTMS, NR3C1, ITGA1, NIFK, RPL38, SPATS2L, H2AZ1, MSX1, ABHD17A, SVEP1, SNRPB, CCDC47, NT5E, ASAH1, APP, TMED4, TGFBR2, SCPEP1, ADAMTS1, CDKN1C, PARP14, CNN1, RPS27, HSPB1, EIF3K, TGFBI, GLG1, MARCKSL1, ANKRD12, SPOCK1, CCT8, C1orf21, NDUFS2, TCF4, NDUFAF2, COL6A2, SLC1A5, RAB1A, SPTBN1, ABI3BP, CCT2, LGALS3, SLC25A37, IFITM3, PEBP1, IQGAP1, RCAN1, FLNA, MT-CO2, PRELP, PDCD5, COX7B, KLF4, TMEM258, GLUL, TMSB4X, ELN, MEF2A, ALKBH5, TAF1D, MBNL1, SEC61B, CALU, CAVIN3, RUNX1T1, RPL37A, PTMA, MT-CO1, RPL22, RAI14, PALLD, MINDY2, ZBTB7A, TCEAL4, S100A8, ITGB5, FGFR1, LOXL1, UGCG, MDK, SNAP23, HAND2, MX1, PPP2CB, TOP1, BNIP3, NDUFB1, HNRNPU, OSBPL1A, DDAH2, ISG15, SEC31A, FAM114A1, RPS24, CCT6A, LGALS1, ARPP19, HNRNPAB, CARHSP1, SEMA3C, AMD1, SELENOP, CCSER2, PRMT2, HSD17B10, EIF3E, REX1BD, RAN, HOXA11, TIMM13, CAPNS1, PLP2, CCT7, RTL8A, CCDC80, TACC1, YIPF5, ADAM9, SNU13, VCL, FAU, MRPS12, TBL1XR1, UBL3, RPS8, DPT, HLA-B, LTBP4

Column: CTM2-13-e1234-s005.xlsx-Table_S4-Unnamed_14
Caption: Supporting Information  Click here for additional data file
Genes (1163): IL33, XRN2, CTSC, UBXN4, ATP5IF1, PFDN5, MT-ND4, ZCRB1, CAPZB, RPL39, ARLN, MRPL33, PHB2, FAU, HSBP1, TOP1, TMSB10, NDUFA2, GTF3C6, LRRC32, TMEM230, LSM3, COPS6, HNRNPA1, IGFBP2, HNRNPA0, RPL10, LAMTOR2, PPP2R5A, DDX21, NIFK, PPM1G, ARPC4, DBI, RPL5, EIF4G2, RPL7L1, PSMB5, EIF6, BCAP31, SH3BGRL3, U2SURP, GADD45GIP1, MTDH, HEG1, CCT2, STUB1, PYURF, SNRPF, SNX3, SIVA1, DEK, VAMP5, TAGLN2, COL4A2, EMP3, MRPL52, ACVRL1, ITGB1BP1, OSMR, MIF, COL1A2, ARPC3, NOL7, NDUFA6, JAK1, NAMPT, IK, HSPA5, TUFM, IFITM1, MTUS1, GTF2A2, TRAPPC1, UBA52, PSMC3, NR2F2, UBE2L3, PLCB4, CALCRL, UBE2D3, LAMTOR5, NUDC, EIF3J, HSPH1, PGK1, BACE2, GMFG, DDX24, PSMD1, KPNB1, ENG, TNFRSF1B, TPR, TNFRSF1A, VGLL4, ROMO1, BOD1L1, PRPF40A, PDIA4, SLC3A2, IFITM3, PDCD5, BZW1, DDX46, ATP5MJ, LUZP1, MDH2, PIM3, INHBB, NAP1L1, HADHA, EIF2S2, EIF3G, CLDN5, TMEM204, NPDC1, NOP56, ARF1, GPX1, ZFAND5, PRKDC, EID1, RNASEH2C, SLIRP, ITGB1, RPS12, LITAF, DRAP1, NNMT, PSMD7, DYNLRB1, UBL5, SCAND1, ENO1, MRPL17, AQP1, SPARC, JPT1, PMP22, ACTR3, NDUFB9, ERH, CTSL, MRPL54, RPS24, RNH1, RPS26, NDUFC1, ACTG1, NME1, RPL27A, NDUFS2, CLTA, BUD31, RPL31, LMNA, PLAC9, CDK2AP1, GRB2, MIDN, COL1A1, TUBA1B, RPS6, DHRS7, DDX18, EGFL7, S100A11, RANBP1, RPL11, PRRC2C, NDUFB4, ELOVL1, HSPB1, LMAN2, CHCHD2, MAP2K2, RAN, HLA-B, SNRNP70, FTL, ZNF385D, SYNCRIP, G3BP1, DHX36, PRELID1, FLNA, ATP5F1A, CTNNA1, EEF1A1, CCT7, HSP90B1, BANF1, FN1, MYH9, WARS1, MGAT1, RNF145, ITGA5, YWHAZ, RALY, RPL7, STAU1, FTH1, LAPTM4B, CYBA, BAG1, COL3A1, P4HB, HNRNPH3, PIK3R3, PTBP1, PSMD4, BCR, HNRNPM, H1-10, PEBP1, PSMD8, PCBP1, ADAM15, RPGR, ARPC5, PPIA, CAV1, GASK1B, RBP5, SSU72, CD81, S100A4, MORF4L1, ARPC5L, AURKAIP1, TINAGL1, SF3B1, TBCB, CSTB, RPL18, FKBP8, SNRPB2, PARP1, COL6A2, ADGRG1, SEC61A1, CD93, GYPC, NFKBIA, ARL2, SF3B2, HMGB1, STOML2, AP2S1, RNF7, RBM8A, POLR2F, TIMM13, ARGLU1, ZRANB2, SPP1, CCT4, VIM, PTP4A2, COX6B1, RSL1D1, MYL9, CAPNS1, ATP6V0B, PRP4K, PSMC1, IFI6, JMJD1C, H4C3, PSMB9, SPRY1, ERP44, HNRNPA2B1, PPP1R14B, RRAGA, RPL29, RAB13, H3-3B, MT-CO3, ATP5MK, NEURL1B, KTN1, C1QBP, PITPNC1, RPL10A, TMEM255B, RBM39, FAM174C, RPS8, PAFAH1B1, HDGF, ARHGDIB, LAMA5, POMP, RPL41, FDPS, LDHA, CNIH4, PSMB4, TMBIM6, TMED2, PPP1CA, RTN4, PNP, PRDX4, TM9SF3, PRR13, SUB1, RPL28, YBX1, WDR1, ANXA1, COPS9, CSNK1A1, HLA-DQB1, ST13, MYL12A, VASP, PSMA3, FXR1, HNRNPDL, YBX3, PNISR, MLF2, RPL8, NAA38, ERG, RAD23A, ATP5F1E, RPL13A, G3BP2, RAB10, SEC62, SRSF7, GNB1, PSMA5, SQSTM1, REXO2, APEX1, PSMA4, LTAP1, NDRG1, H3-3A, CALM1, METAP2, DYNLT1, LARP1, CAVIN3, SELENOM, SRM, XBP1, APOL1, PABPC1, MT-CO1, EMP1, PSMB3, PSMB8, KDR, LDHB, LYRM1, GNS, ROCK1, UQCR10, MAP1LC3B, NEMF, IVNS1ABP, RAC1, AKAP9, CCDC85B, CWC15, DHX9, SELENOS, SESN3, ERP29, EPRS1, GSTO1, NDUFC2, FIS1, S100A6, COX6A1, KDELR1, ATP1B3, PSMA1, KLF2, PHF14, RPL22L1, RHOA, RPS9, PKP4, PSMD2, SH3GLB1, PRDX5, CALU, MACF1, INSR, TXN, RPL35, CAPZA1, LUC7L3, EIF3H, TMCO1, SLCO2A1, SEM1, DNAJC3, MT-ATP6, GNB2, NFIC, PFN1, LARS1, FLOT1, NUCB1, ENY2, OAZ1, MACROH2A1, RPS28, RER1, COPA, RPL6, CTSB, CLTB, TOMM22, DNAJC7, EMC3, ISG15, PHB1, ANXA5, CNDP2, PPA1, FUNDC2, GTF3A, FOSL2, RALB, SYNE2, ASPH, GSPT1, SNX6, JUN, HM13, COX20, NDUFAF3, CCN2, TPST2, MRPL51, NHP2, PRSS23, TAF1D, MT-ND2, NDUFA8, PNN, STAB1, ANXA2, HSPA9, EIF3A, ATP5PD, RPS29, RRBP1, SMC3, C12orf57, SLC25A3, ETFB, RNPS1, NBL1, ECSCR, SOD1, ARL6IP4, CCDC69, ADAMTS1, EPAS1, CEBPZ, ANKRD11, MARCKSL1, RBM17, TCP1, UFC1, COA4, RPS19, HNRNPU, MORF4L2, RPL34, GADD45B, SRGN, NDUFS8, MRPS18C, COPE, DLC1, ACTB, RPS3, UPP1, PPM1F, RACK1, EWSR1, NDUFB10, C11orf58, CD151, ATP6V0E1, IFITM2, RPLP2, REEP5, ATP5F1C, PPDPF, ZNF706, GOLGA4, RTRAF, RPS11, CFLAR, OST4, NRP1, XAF1, EIF2S3, CCT3, COX7A2, PUF60, MT2A, ETS1, PTGES3, PKIG, SOX4, TRMT112, RPL37A, AKAP13, SRI, DDX3X, DNAJC8, VWA1, HIGD2A, DNAJA1, PSMC5, NOP10, LGALS1, RPL26, H2AZ1, COXFA4, RPL24, CRK, TYMP, ACTN4, RAB5C, POLR2I, HNRNPD, CCDC25, YES1, HNRNPAB, RPLP0, IGFBP4, TMA7, ATP6V1F, RPL19, UBE2D2, SERPINB6, PSMD11, SBDS, COX5A, RPS27A, TAX1BP1, ATP5PF, TCEAL4, PICALM, TAP1, EIF3M, FXYD5, SDF2L1, DCN, KHDRBS1, METTL9, SEPTIN7, UQCR11, PPP1CC, POLE4, NDUFS5, HSPA1A, CCT5, MSN, CDC42, C1QB, ADAMTS9, MPRIP, SNF8, YWHAG, NARS1, TMEM205, KLF4, CIB1, RPL36, TUBA1A, EIF4H, ANXA7, GNAI3, COX17, CFDP1, S100A9, SRSF4, NAA10, PSMB2, LRP10, CD59, FAM167B, MLEC, RAB2A, HSPG2, COMMD6, SNRPD2, COPB2, HNRNPF, SUMO2, TRIR, UBC, SEMA6B, SKP1, UQCRH, GSDMD, SOD2, ARPC2, NPM1, SURF4, RPL12, PSMB1, TAGLN, PTTG1IP, NFE2L2, CLTC, HEBP2, ENSA, EEA1, APPL1, NBDY, BSG, TUBB6, DYNC1H1, TPM3, EIF3L, IL1R1, VDAC2, COX4I1, COTL1, TUBB, RPL23, PSME1, TNS2, RASIP1, TMEM147, TPM4, CCN1, GHITM, TUBB4B, RPL9, COX7B, THBS1, HSP90AB1, RPS13, RPS17, HSPE1, RHOJ, KRT10, RPS2, SNW1, RPS4X, RPS19BP1, C19orf53, IFI16, SELENOP, CAST, SRRM2, DUSP23, S100A8, UBE2M, RPLP1, TRIP11, ELOC, TXNDC17, MYL6, MVP, PDLIM1, LAP3, SELP, XRCC6, RPL36AL, HMGN2, CLIC4, EIF3I, ATP5MC1, NONO, IER2, THBD, EIF3F, ECE1, SEC11C, STAT3, ATP5PB, SERPINH1, TIMM8B, UQCRC2, MXRA7, MTPN, HECTD1, HNRNPR, PPFIBP1, UBB, IKBIP, HNRNPA3, PRMT1, HDGFL3, OSTC, C11orf96, CALM3, ICAM2, NPC2, PSMA7, ANAPC11, AKR1A1, RPS20, SEC61B, OPTN, IL3RA, ATP2A2, CYCS, CALR, SRSF10, SNRPD1, ARPC1A, COX6C, AUP1, CNBP, NSA2, GUK1, CST3, ECHS1, NHERF2, HSP90AA1, RPS14, RAP1B, SELENOH, SULF2, PDIA6, TGM2, EIF5A, NDUFB2, UQCRFS1, PRCP, IPO7, TPI1, SPCS1, BDP1, CLEC2B, HMGN1, SERF2, IGFBP6, S100A16, PSME2, ZNHIT1, ARF4, NUCLEOLIN, EFHD2, PHPT1, SLC25A6, PA2G4, NCOA7, ELOB, PFDN2, TMED9, EIF3B, KDELR2, ID3, SERPINB1, RPS27, PGRMC1, RPL37, NASP, EBPL, CHMP2A, EEF1B2, ATP5MG, LRRFIP1, STRAP, HIPK3, HNRNPK, TMED10, PLVAP, TBCA, TALDO1, UGP2, RPL7A, BRK1, ILF3, MX1, RPL3, RSL24D1, TXNL1, TIMP1, RPS23, SUGT1, CEBPD, UBE2I, NDUFB7, PDAP1, SWAP70, VTI1B, HLA-DRB5, VPS28, PSMB7, FAM110D, SNRPG, LAMB1, SEC61G, IL4R, RBIS, MAP3K11, VAT1, ETS2, MRPL57, NDUFAB1, DDOST, CANX, THRAP3, NOP53, PPIB, HSPA1B, RBMS1, DPP7, TSPO, SPAG9, SET, EDF1, ANAPC5, CNIH1, KRTCAP2, UFD1, BCL3, ATP5MF, DNAJC15, BBLN, TPT1, MTLN, CIAO2B, CNN3, HDLBP, PSMD13, CLIC1, CSNK2A1, RBM25, PAPOLA, MRPS34, PLSCR1, RPSA, MRTFB, APRT, NDUFB3, HYAL2, TMEM258, RPL4, PPP2R1A, RRAS, ATP5MC2, ANAPC16, DCTN3, SPARCL1, SPTLC2, SAP18, MAP4K4, NANS, CD63, HSPA8, NACA, YWHAH, RAB11A, CAVIN2, LSM2, EPB41L3, SF1, PRDX2, PCDH17, PEA15, RPS21, EIF4G1, MGP, SH3BP5, DPM3, RPN1, PXN, RPL32, EEF2, ARHGDIA, NDUFB1, NECTIN2, TRIOBP, EEF1D, MYDGF, CSDE1, AP2M1, RPL15, TAMALIN, PPP1R12A, ARL6IP1, HADHB, ATP5MC3, ACKR1, ATOX1, COPB1, PRDX6, ARRDC3, RPS5, PDLIM4, LSM7, CHD1, ILF2, PARVB, IGFBP5, SRSF9, MCL1, IMP3, DDX5, ATP5F1B, UGCG, SERBP1, RPS18, CCT8, MZT2B, ZC3H15, GRAMD1A, FAM120A, FAM177A1, SRP72, RAMP2, PCM1, ZYX, ADRM1, SFPQ, SPCS3, TMEM165, CARHSP1, TSC22D1, MRPL20, GDI2, RALBP1, RPS15A, SHISA5, SLK, BRI3, ARPC1B, EIF4B, EMC7, DAD1, TOMM7, NUAK1, MT-ND1, ESF1, MANF, RBMX, VMP1, SF3B5, C1R, EIF5B, COL4A1, RCN1, TXNL4A, PTMA, GJA1, CLIP1, EPN1, THOC7, SHC1, SEC14L1, LRPAP1, HLA-DRB1, COX7C, VPS29, UQCRB, RTF2, SPCS2, NUCB2, NDUFA1, ZNF207, ENTPD1, CD34, SON, MYL12B, SRSF2, MRPL41, CD55, DNAJC21, HINT1, NDUFA12, PKM, TCF25, RALGAPA2, HNRNPC, MTCH1, RPL13, PTPN12, SSR2, ATP5F1D, RBPMS, NEDD8, ATP5ME, RPL22, UBE2G2, RPL21, RPN2, MT-ND6, REX1BD, PLK2, SRRM1, SERP1, MRFAP1, SDF4, ATP5PO, RELL1, COX14, CTDNEP1, RPS16, GNAS, YWHAB, NDUFS7, EIF1AX, RPL35A, TNFAIP1, COX5B, GAPDH, CDV3, AIMP1, SSR1, ACTN1, MESD, SEC11A, SNRPC, GOLGB1, RNF181, RABAC1, STING1, ECH1, NFIB, RWDD1, NSRP1, MT-CYB, RPL14, DDX17, HES1, CFL1, RPS15, FBL, UBXN1, IFI44L, EIF5, MT-ND5, DOC2B, CDC37, DYNC1I2, ID1, SF3B6, CALM2, LMAN1, RAMP3, CAP1, HDAC1, IL6ST, KIF5B, PDIA3, EIF3K, RAI14, SSR4, SNRPB, PRPF38B, SAT1, MT-ND3, VCP, GSTP1, SSBP1, XRCC5, C1QA, HLA-C, VAPA, RPL18A, SRP14, TLN1, ANP32B, FUS, VDAC1, NOSIP, TMEM167A, DYNLL1, FAM107A, COX7A2L, PLEC, PAK2, KCTD12, PTMS, RBM3, MRPS21, PGAM1, SSB, WASF2, SRSF5, MICOS13, HSPD1, GNAI2, AK2, MT-ND4L, FKBP1A, RPS3A, LAMTOR1, S100A13, SNU13, YWHAE, NDUFB8, LTBR, PITPNB, HIF1A, BNIP2, TUBA1C, MT-CO2, ATP1A1, CD74, PRDX1, MCFD2, SELENON, NDUFA3, EI24, PDLIM5, DIPK2B, IER3, DNAJC10, ROCK2, CD320, SLC25A5, EIF3D, NUPR1, SSR3, MAP4, SRSF3, POLR2L, NDUFB11, RPL38, SNRPE, CCT6A, RHOC, FERMT2, SMARCA5, PSMB6, TKT, RBX1, RPL27, BTF3, EHD4, COL18A1, RPS7, NDUFS6, COX8A, FLT1, UXT, IGFBP7, UQCRQ, TIE1, H2AJ, DNAJC1, RPL30, RPS25, IFNAR1, PLEKHO1, YWHAQ, PIK3C2A, EIF1, PARK7

Column: CTM2-13-e1234-s005.xlsx-Table_S4-Unnamed_21
Caption: Supporting Information  Click here for additional data file
Genes (615): S100A6, VSIR, FABP5, SPP1, DAB2, LYZ, ALOX5AP, COX7A2, BMP2K, ITSN2, ISCU, GPR183, B4GALT1, LST1, EGR1, ID2, IDH1, PLAUR, RAB31, CD164, GPNMB, RBPJ, MS4A7, TPM4, SH3BGRL3, MT2A, RNF130, SAMD9L, GMFG, RGS10, RASGEF1B, SUMO2, SIGLEC1, COLGALT1, CD93, PGAM1, IER5L, CHD9, LIPA, IRF1, METRNL, GSTO1, SLC43A2, FCN1, TENT5A, PTGES3, CD14, HSP90AA1, EIF2AK2, ARL6IP5, GIMAP4, NR4A1, MGP, HLA-DPA1, POU2F2, MYO1G, BCL2A1, CALD1, WSB1, MT-ND1, SELENOP, HSP90AB1, SLC2A3, GGTA1, FBP1, BTG2, ST13, UPP1, RNF149, TTYH3, SERPINA1, BLVRB, APH1A, HLA-DRB1, SPRED1, CD84, OAS2, HIF1A, STOM, GOLGA4, CSF1R, TMEM167A, MGAT1, YWHAH, CCL4, MGST3, AHNAK, SDCBP, EIF3E, TPM2, PHF20L1, GNB4, NPM1, SPATS2L, FOLR2, TXNDC17, NKTR, FPR1, EPS8, SERTAD1, ADA2, CD55, MAF, RPS18, SPARCL1, MEF2A, ATF3, PSAP, HSPA8, MS4A6A, TMSB4X, VEGFA, SRGN, S100A10, FOSB, SLC16A3, TMEM176B, OTUD1, IFI27, TMEM59, COMT, HSPE1, ARHGAP18, RAP2B, PPP1R15A, HSPA1A, NPC2, IER3, SRSF7, VPS13C, LILRB3, GAPDH, LAMP2, FCGR2B, PARP14, GLIPR2, MYCBP2, PLD3, HBEGF, TSPAN4, GAS6, DMXL2, HSP90B1, ELOB, NAP1L1, HLA-DQB1, LGALS3BP, RPL14, CCL2, MT-ND5, TAOK3, NICOL1, ZFHX3, TKT, MEF2C, DPYSL2, TUBA1A, IER2, SNX5, GRN, ADAP2, CYBB, RPS9, NCF2, JUN, HLA-DRA, KLF2, PABPC4, RAD21, APOBEC3A, CD99, PTMS, CST3, DEK, SPPL2A, COPS9, H2AZ1, S100A12, TMEM14C, CCL3L1, IFI16, VAMP8, HLA-A, PRMT2, RASSF4, SERF2, DDAH2, FTH1, SLC25A5, GSN, TIMM8B, HNMT, EMP3, CYP1B1, THEMIS2, TMA7, ACTN1, CFD, PIK3R1, ROMO1, EFHD2, APOE, MX1, FRMD4B, NEU1, MIF, FNBP1, LMO4, CCL3, RNASE1, GADD45B, IFITM3, THBS1, CYTH4, MGAT4A, GPX1, ATP5F1E, PPP1R10, XAF1, SERP1, PARP9, CIB1, AP2S1, RPL26, IGFBP7, HEXA, UNC93B1, GAA, TIMP3, PEBP1, HLA-DMA, EPS15, MT-ND3, ATP6AP1, SNX6, SLCO2B1, STK17B, NOP53, RPL5, AQP9, AIF1, YBX1, CCL4L2, GRINA, LYVE1, PLTP, RSRC2, NR4A2, STXBP2, HSPA5, FEZ2, CTSC, HNRNPU, HSPD1, VSIG4, SLC40A1, RPL36A, PRELID1, EPB41L3, ARRDC3, PHC2, EPSTI1, G3BP1, GPR34, GSTK1, CLEC7A, CPVL, ENO1, KLF4, ARLN, ATRX, GIMAP7, HLA-DQA1, NOP10, N4BP2L2, UBE2L6, COTL1, VMP1, BRD2, FOS, AP2A2, TSPO, PNISR, LITAF, NUFIP2, IQGAP2, LRP1, GNAS, RPS4X, TMEM176A, CSF3R, RPS5, FLNA, HERPUD1, ITM2B, MS4A4A, FOSL2, DRAM2, RB1, PCBP2, EVI2A, SLC38A2, S100A11, TPM1, RNF7, TRA2B, CELF2, C1QB, PPIA, MSR1, SLC25A37, KLF6, SRSF2, LGALS9, ETS2, SYNGR2, GLRX, RNF13, IL1B, C5AR1, C1QC, CD302, DDIT3, MT-ND2, HEXB, NAMPT, BST2, NRP1, IFI30, CD81, MAFB, TCIRG1, PTBP3, PPDPF, SUB1, A2M, TUBB, CD59, CRTAP, INTS6, TGFBI, RPL27A, MT-CO1, SERPING1, MXD1, DDX5, NCOA4, CD52, LILRB2, MYL9, SEC61G, AGFG1, MFSD1, DNAJB1, PLSCR1, RILPL2, CTSZ, TNFAIP8, RPL12, CDKN1A, SET, MT-ND4L, SNX2, IL13RA1, ZFP36, TMEM123, HSPB1, CLEC2B, SLC8A1, FAM133B, TUBA1B, RPL13A, CD4, DYNLT1, TIMP2, ANKRD12, NUCLEOLIN, LAPTM4A, IFIT2, MT-ATP6, PRPF38B, DSTN, STAT1, HLA-E, HLA-DRB5, PLEKHO1, FGR, FOXN3, IFI44L, SH3BGRL, RPS2, WASHC4, UBE2D1, C3AR1, SLC25A6, EEF2, EVI2B, APOL6, TOP1, SP110, TXNIP, S100A9, SYAP1, CCDC85B, CTSL, WARS1, CLK1, FYB1, RPS11, USF2, BNIP3L, TALDO1, CREG1, UBB, NFKBIA, C2, LUC7L3, LMNA, ATP5MJ, ZFP36L1, HSPH1, COL1A2, NFIC, TNFAIP3, SEC61B, F13A1, UBL5, CD44, SLA, TTC3, TGM2, TNFSF10, TREM1, CITED2, PNP, MCEMP1, CIRBP, LPAR6, GNAI2, ACSL1, BASP1, APPL1, TNFAIP2, RAC2, IFI44, CEBPB, EEF1A1, RPSA, KLF3, IVNS1ABP, SERPINB1, ITPR2, RUNX1, CTNNB1, SLC11A1, COLEC12, SGK1, CAPZB, LPP, APLP2, TYMP, EIF4B, CD47, CAPZA2, JUNB, S100A8, FCGR1A, CHCHD10, JUND, SDF2L1, SCAMP2, PTPRE, IFI6, RTN4, HSBP1, LBR, RPS3A, NDUFB1, C6orf62, RPS10, RGS2, AKR1A1, RHOC, C1QA, PLXDC2, DNAJA1, ACTA2, QKI, SERINC1, CD300E, MYO1F, DUSP1, LAMP1, FTL, RPL15, ZFAND5, SCARB2, VCAN, DDX21, NASP, THBD, TAGLN, CSDE1, POLR2L, NFKBIZ, NRP2, CLTC, STAB1, PGD, CCNL1, RPL23A, CYFIP1, SOD1, FCGR3A, FPR3, HLA-DPB1, AGTRAP, LCP1, TUBB4B, SARAF, LMO2, IRAK3, SH3BP5, AMD1, RPS28, FCGRT, RNASET2, CTSD, MARCKS, MRC1, MBNL1, ISG15, RNASE6, CSTA, PRDX1, B2M, OGFRL1, UBC, H3-3A, IFIT3, SAMSN1, SERPINB9, PGK1, LY6E, AKAP9, STX7, REX1BD, NDFIP1, IER5, ATP13A3, RPL23, HNRNPA2B1, CD83, RHOB, TOMM20, RHOQ, CD46, MARCO, LGALS1, TLE5, CALM2, CD74, YME1L1, RPS20, LILRA5, PABPC1, CORO1A, FOXP1, NUCKS1, CEBPD, TCF4, C1orf162, ATF4, S100A4, SPARC, ACTB, ZFP36L2, EIF4A2, RSRP1, SQSTM1, DPP7, LILRB5, LY96, LAP3, LAPTM5, BTG1, PNRC1, ATM, DDX3X, HLA-DMB, CCNI, EIF5, GYPC, PLXND1, G0S2, KCTD12, TGFBR2, GLS, OAS1, TCEAL4, SCP2, GPCPD1, PFN1, LGMN, FN1, CHD1, HSPA1B, MCL1, FNDC3B, TIMP1, PKM, MYL6, SH2B3, ARL6IP1, CREM
